Source: Rummagene, which extracts columns of genes from supplementary tables. Genes are given as human symbols even where the study used another organism, and not in the table's order.

Genes (7): MDM2, TP53, E2F1, CDKN2A, CCND1, CDKN1A, CDK4
Column: pone.0193048.s001.xlsx-Supp_Table_1-Supplementary_Table_1_Antibodies
Caption: Primary antibody incubation was performed for 30 min at room temperature with appropriate antibodies (**S1 Table**)  Antibodies.(XLSX)  Click here for additional data file

Paper: PMC5815598
